Gene lists read by software from the paper's tables and supplementary files (Rummagene). Names were converted to human gene symbols, whatever the organism studied; row order is not kept.

Genes (5): CA1, CA2, CA3, CNR1, CNR2
Column: 442_2021_4971_MOESM1_ESM.xlsx-Sheet1-POB
Caption: Supplementary file1 (XLSX 12 KB) Online Resource 1 Bioclimatic variables for all 9 analysed populations. https://www.worldclim.org/data/bioclim.html

Paper: PMC8292299
